Source: Rummagene, which extracts columns of genes from supplementary tables. Genes are given as human symbols even where the study used another organism, and not in the table's order.

Genes (9): DES, JPH2, MYBPC3, MYH7, PRKAG2, TNNI3, TNNT2, TPM1, TTN
Column: ehy798.nxml--Gene
Caption: Table **2**  Genes in which pathogenic mutations were identified in patients with non-syndromic hypertrophic cardiomyopathy100MYH7MYBPC3TPM1TNNT2TTNTNNI37DESPRKAG2JPH210

Paper: PMC6427088
